Paper: PMC13410810
Gene lists read by software from the paper's tables and supplementary files (Rummagene). Names were converted to human gene symbols, whatever the organism studied; row order is not kept.

Column: ADVS-9999-e76856-s001.docx-7-Gene_ID; ADVS-13-e76856-s001.docx-7-Gene_ID
Genes (11): ADARB2, AKT3, CDH4, COL2A1, PAX5, PRRX1, RAC2, RASGEF1A, SMYD3, SNX29, TFPT
